Paper: PMC5867416 (part 3 of 3)
Source: Rummagene, which extracts columns of genes from supplementary tables. Genes are given as human symbols even where the study used another organism, and not in the table's order.

Column: annrheumdis-2017-212603.nxml--Unnamed_0
Caption: leading candidates include several proteins already detected in SF and cartilage explant culture media (**table 3**)  Chondrocyte secreted proteins differentially expressed in Group A and Group BWIF1S100A1S100BC4BPAGPX3ADAMTSL2SCRG1CHADMGPSERPINF1RNASE1SPARCL1POSTNPLTPIGFBP4SFRP1CLEC3BTGFBIDKK3TNCTIMP3CRTAC1ASPN
Genes (26): ACTA2, ANO1, AQP1, BHLHE40, BMAL1, CRY1, DBP, EZR, KCNA1, KCNK6, KCNMB4, KCNN3, KCNN4, KCNQ5, KCNS3, KCTD12, NFATC1, NFATC2, NFIL3, NPAS2, NR1D1, PER1, RORC, TMSB4X, TPM4, TRPV4

Column: annrheumdis-2017-212603.nxml--Gene
Genes (23): ADAMTSL2, ASPN, C4BPA, CHAD, CLEC3B, CRTAC1, DKK3, GPX3, IGFBP4, MGP, PLTP, POSTN, RNASE1, S100A1, S100B, SCRG1, SERPINF1, SFRP1, SPARCL1, TGFBI, TIMP3, TNC, WIF1
